Paper: PMC12245772
Gene lists read by software from the paper's tables and supplementary files (Rummagene). Names were converted to human gene symbols, whatever the organism studied; row order is not kept.

Column: fgene-16-1593444.nxml-TABLE_2-Gene
Genes (8): SIX2 GRM4 CDH22 PEBP4 BARX1 CHRND HOXC10 MAFB

Column: Table1.xlsx-Supplementary_table_S6-Supplementary_Table_S6_RIF_genes_RIF_genes_are_DRGs_and_or_DEGs_presenting_regulatory_impact_over_at_least_one_the_traits_tested_by_the_RIF_algorithm
Genes (180): INO80E DNAJC30 NPAS2 MALT1 NTN4 BDH1 ANAPC15 CSRP3 TFDP1 MUS81 IKBKG BTBD7 IRS1 HIRA TRAFD1 TRIM55 HOXD8 ZBTB17 FOXRED1 NTPCR BHLHE41 ZIC4 PPA1 KDM4B DDX56 CXCL10 UBL5 ACADS TBX15 CELSR1 DCK ARL6IP6 IGSF8 FOXS1 NSUN6 CNNM2 UNC5B ASB5 PPP6R2 AXIN1 BAG2 ARRDC2 SNX29 ACOT13 CCNC ZXDC ESRRA DLL4 DDR1 EME2 RABGEF1 PAIP2B NUP85 TBX2 PLIN5 UROD NOCT PLIN2 ARL5A NHERF2 DBX1 CCNG2 BCL2L11 ZBTB7B SNX24 HMMR EBF4 ACOT7 MECOM ANKRD2 LAMA5 ACSM3 SF3B5 ANKRD13A NR4A2 YIPF6 GMEB2 TBC1D24 ANKRD28 HOXC10 RASD1 SUPT7L TRIM13 OSGIN2 TNFRSF12A TAGAP PHLPP1 TIMM50 FGD5 RSPO2 FARSB COASY NCOA4 TMEM120B IFIT3 SMCO1 CYP26B1 ATF3 MLF1 YPEL2 MRPL33 NES TBC1D25 HBEGF TUBGCP4 CYP1A1 SBK1 SKIC2 SIM2 YKT6 TUBA1B TMEM140 SLC16A6 DYRK1A GTF2E1 EMC4 CDH15 GNPTAB ARL6IP5 COL2A1 USP13 DTNB NANS TRIM65 CIB1 VGLL2 CDC37 PPARGC1A SNX8 EEF1A1 CHPF2 ZNF18 LMX1B NOS3 DIRAS3 MYPOP TAF11 PDCD4 SH2B1 IER3 PRRX1 GPAT4 NDUFA2 TSGA10 COQ10B EIF4EBP2 SLC43A2 CDK5RAP2 IFNLR1 GGNBP2 PRKAG2 FOXO1 MTFP1 PCYT1A FBXO7 PRX HECW2 SEMA6C DGKD XAB2 TRAPPC9 SETD7 WLS DLGAP4 HSPA14 UBR2 PAX7 AGTPBP1 LIX1 APLP2 GADD45A SLC22A5 MRGPRF NRIP1 MYH3 TJAP1 UBXN6 PHKG1 DUSP8 PTRHD1
